Paper: PMC4432927
Source: Rummagene, which extracts columns of genes from supplementary tables. Genes are given as human symbols even where the study used another organism, and not in the table's order.

Column: ijmm-35-06-1511.nxml--Gene_symbol
Caption: genes encoding NK cell surface and adhesion molecules, as well as cell cycle-related genes (**Table I**)  NK cell function-related genes that were differentially expressed between the first- and third-trimester pNK cells in DNA microarray analysisCTSZTNFSF13BTNFAIP2CXCR7 (CMKOR1)IL13RA1IRF2BP2IL17RACDKN3HM13DEGS1GLRXITM2CCD59CD244 (2B4A, 2B4)CD24CD82CD63CD302CD200R1KIR2DL5AKIR3DL1KIR2DS4KLRK1 (NKG2D, CD314)KIR2DL4LILRA2LILRA4LILRA5LILRA6LILRB2LILRB3CEACAM1 (BGP, CD66A)CEACAM6 (CD66C)TFDP1MCM6E2F1GTSE1CKS2MKI67PCNACHEK1CKS1BCDK2KNTC1MCM2CCNB1CCNE2E2F2CCNB2KPNA2RBBP8CCNA2GADD45AFBXO9DHRS7JAK2SLA2IL1R1IL6RRUNX2BMP2BMPR1AAKT2FOXM1PAK1IRAK3TLR2DUSP2LITAFMARCKS
Genes (64): AKT2, BMP2, BMPR1A, CCNA2, CCNB1, CCNB2, CCNE2, CD200R1, CD24, CD302, CD59, CD63, CD82, CDK2, CDKN3, CHEK1, CKS1B, CKS2, CTSZ, DEGS1, DHRS7, DUSP2, E2F1, E2F2, FBXO9, FOXM1, GADD45A, GLRX, GTSE1, HM13, IL13RA1, IL17RA, IL1R1, IL6R, IRAK3, IRF2BP2, ITM2C, JAK2, KIR2DL4, KIR2DL5A, KIR2DS4, KIR3DL1, KNTC1, KPNA2, LILRA2, LILRA4, LILRA5, LILRA6, LILRB2, LILRB3, LITAF, MARCKS, MCM2, MCM6, MKI67, PAK1, PCNA, RBBP8, RUNX2, SLA2, TFDP1, TLR2, TNFAIP2, TNFSF13B
